Gene lists read by software from the paper's tables and supplementary files (Rummagene). Names were converted to human gene symbols, whatever the organism studied; row order is not kept.

Genes (14): FAM184B GNG12 SEMA3F FAM20C SLC22A4 GNAT2 ANP32A RNF220 MYO1G RASA2 FRMD4A CNTNAP2 CYP1A1 AHRR
Column: 41467_2022_34422_MOESM11_ESM.xlsx-TS8A-Unnamed_12
Caption: 14 additional CpGs that were unique to Cd (Fig. 2A, B and Supplementary Data **8A**)  Supplementary Dataset 8

Genes (25): MS4A5 INPP5A TAF5 AP1M2 CRABP2 FIG4 RCL1 RAD18 TRIM27 SLC45A4 PNPLA8 DGKI ATP6V0C ANP32A DENND4B C1orf159 GNAT2 SLC22A4 SCAMP1 ZNF587 RPLP2 SEMA3F PLXNA1 FAM20C DPYSL2
Column: 41467_2022_34422_MOESM11_ESM.xlsx-TS8B-Unnamed_12
Caption: 14 additional CpGs that were unique to Cd (Fig. 2A, B and Supplementary Data **8A**)  Supplementary Dataset 8

Genes (19): IL4 IL5 CCL2 IL2RA CSF3 CRP EGF CXCL9 IL15 TNFSF13B IL17A SERPINE1 IL2 IL10 IL1B HGF IL13 CXCL8 IL6
Column: 41467_2022_34422_MOESM4_ESM.xlsx-TS1F-Unnamed_1
Caption: in Europe (Spain, UK, France, Lithuania, Norway and Greece) (Fig. 1 and Supplementary Data **1A**)  Supplementary Dataset 1

Genes (34): APOE SERPINE1 EGF CRP IL13 IL2RA TNFSF13B CXCL9 CSF3 IFNA1 CCL2 HGF IL2 IFNG IL15 INS CCL3 CCL11 IL4 APOA1 TNF APOB IL1B IL1RN LEP CCL4 FGF2 IL17A IL10 ADIPOQ IL5 CXCL8 IL6 CXCL10
Column: 41467_2022_34422_MOESM4_ESM.xlsx-TS1F-Unnamed_3
Caption: in Europe (Spain, UK, France, Lithuania, Norway and Greece) (Fig. 1 and Supplementary Data **1A**)  Supplementary Dataset 1

Genes (23): IL2RA HGF TNFSF13B ADIPOQ TNF CXCL10 CXCL8 LEP CCL11 CCL2 EGF SERPINE1 APOA1 IL17A CRP IL1RN FGF2 IL1B IL6 INS APOB IL10 CXCL9
Column: 41467_2022_34422_MOESM5_ESM.xlsx-TS2-Unnamed_27
Caption: exposure-omics associations were statistically significant. Associations between the pregnancy exposome and molecular phenotypes totalled **2**  Supplementary Dataset 2

Genes (17): TDRD1 GRINA RPS21 LYZ ABHD5 SNX3 YME1L1 CA1 DCUN1D1 RNF167 TBCEL DENND4A HEMGN MRPL45 CISD2 XPO7 ALPL
Column: 41467_2022_34422_MOESM5_ESM.xlsx-TS2-Unnamed_33
Caption: exposure-omics associations were statistically significant. Associations between the pregnancy exposome and molecular phenotypes totalled **2**  Supplementary Dataset 2

Genes (136): ATXN7L1 POLB BAIAP2L1 SLC22A4 INSL3 RAB33B CD164L2 TENM4 ABCA3 HP1BP3 TRAPPC3 RXRB CD8A FANCC MPV17L2 NOD1 BMP6 ZPR1 DNAH6 DCBLD2 DENND1C FOXA1 KCNQ3 SPTBN2 PURA SRSF6 GOLGA3 ASCL1 KRT74 TMEM88 ST3GAL2 UBR4 CYP1A1 RAB1B TM4SF5 DHCR24 MYO1G ZCCHC3 HERPUD2 SRPK2 SEMA3F COL5A1 SLC12A7 SVIL FANCG KLF12 GNAT2 ANP32A STAB1 ISL1 SAPCD1 DSCC1 COL23A1 CNTNAP5 PIEZO1 ADAMTS1 CEP20 AHRR PPFIA3 NYAP1 KCTD8 LCP1 FSTL1 RASA3 NFKBIA INPP5A RASA2 TK1 CILP CHCHD6 TMEM89 NPAS1 TUBGCP6 CENPQ FRMD4A COL9A3 MS4A8 SYPL2 FAM20C ZNF329 PPP1R15B CNTNAP2 ODF1 VEZF1 LRP1 KCNK9 ARHGEF10 PRDM15 EHD4 H3C11 RNF220 ABTB3 RAB11A INSIG2 KRTAP2-1 DIP2C UBR1 SLAIN1 FAM184B HLA-DOA PIK3AP1 RNF125 DIRAS3 CDPF1 FTH1 COL4A2 TBL3 HTR1B FN3KRP CUX2 CFAP20DC SEMA3C GCN1 TMEM181 KGD4 HIC1 DTL UTP20 ITSN1 MRS2 SSBP2 TFAP2B CLASRP SAYSD1 OAZ1 EIPR1 ZNF764 GPC1 POGLUT3 GNG12 PPM1D CCDC106 CCDC61 C2orf76 RAI1 PKN1
Column: 41467_2022_34422_MOESM5_ESM.xlsx-TS2-Unnamed_35
Caption: exposure-omics associations were statistically significant. Associations between the pregnancy exposome and molecular phenotypes totalled **2**  Supplementary Dataset 2

Genes (5): UBR4 MS4A8 CEP20 ABCA3 KRTAP2-1
Column: 41467_2022_34422_MOESM13_ESM.xlsx-TS10A-Unnamed_7
Caption: in both urine and serum, and whose correlation can be found in Supplementary Data **10A**  Supplementary Dataset 10

Genes (10): KRT23 MRPL21 ABCC1 IFFO2 TTLL5 IGHMBP2 SLC15A3 DNAJC15 MPHOSPH9 TPCN2
Column: 41467_2022_34422_MOESM13_ESM.xlsx-TS10A-Unnamed_10
Caption: in both urine and serum, and whose correlation can be found in Supplementary Data **10A**  Supplementary Dataset 10

Genes (1267): KCNK13 PEAK1 KLK2 KMT2A KRT80 TMEM59 LMBR1L PPIC SLC27A4 ATXN7L3 ESS2 LRIG2 FMNL3 NID1 OSMR PTPN14 SIGLEC14 SPICE1 H2BC18 CITED4 P3H2 CERT1 GABRB3 PLEKHA2 RAB15 CUEDC2 SMTNL2 TP53 MYADM ERLIN2 ORMDL2 KRAS KY MAF ACKR5 MECP2 CASTOR2 NUDCD2 RHOXF2B PLXND1 GPR173 EGLN3 SYT9 MYO9A SH3BP2 DUSP19 UCP2 UBTF SLC35E1 CHD4 B4GALNT4 UBE2D3 TMED4 DYRK2 FAABTP HDDC2 PI4K2B SNX22 TMEM185B ARHGEF2 CFAP300 PRKAR2A PAK1 RPS6KA4 ATF6B SOBP RIF1 JMJD6 CLN8 ELP1 ESM1 DDN PEG10 UBP1 QNG1 EREG MCM4 ZNF101 ARPP19 TOR2A UBL5 HNRNPUL1 CACUL1 RNF144A FOXC1 ARID5B FAM216B LIMD1 NCS1 WBP2 TNFSF14 ZNF217 CHD3 NGFR AGFG2 PTPN9 AP5M1 AMER3 ZNF716 SFN ARK2C ATP5MF-PTCD1 KLHL28 SLC25A42 DYNLL2 CD40LG BCAS3 NFIC BUB3 RAB5C ZBTB37 APBB2 LAPTM4B RAB5B PRPF6 GRSF1 ATP1B4 KLF13 YKT6 EXO5 PITPNM3 APOL6 ABCC5 MCL1 RRP7A INAVA LMAN1 SF3B3 SPIN3 HOXA9 TESMIN HMGA2 KCNE4 GGCX TDRKH STIM1 PAK2 QTMAN RCC2 BDNF NCDN MLEC TIMCC NCEH1 WAC STRADB BZW1 PPP1R15B ADGRL1 GATAD2B TOB2 EPB41 AKAP13 AKR1D1 PRP4K TNRC6B MLLT1 JAZF1 GPR55 FAM177A1 SEPTIN8 XRCC2 CDKN2A MEN1 LUZP1 TRIM67 ATPAF1 FSCN1 SRRM1 TMEM167A ETV3 RPS29 ZMIZ2 SKIDA1 CCSAP NASP CHTF8 PHF19 GDPD5 PRKCA EPPIN-WFDC6 AAMP GOSR2 MAP2K4 QPCTL WNT4 CSRNP3 POLR1B COL18A1 SNU13 NOL12 ZNF487 ADORA3 KIAA0930 MAFK NDOR1 NOTCH1 SAP18 FAM3A GJB7 RBL1 EIF5A2 SP1 AVL9 SLC1A5 NCBP2 TMED5 SLC9A7 SNAP29 DNAJC10 KLF7 CD81 UBE2Z QKI AEN NFIX NOTCH2 PLXNA3 TMEM41A LSM4 SCUBE3 SYAP1 PTMA LFNG SGPL1 ZNF652 TET3 CACNA1I NOL9 SLC43A2 NUP43 CLPB PNPO HES7 ARL6IP1 ZNF483 IGF1R MAPK8IP3 MINK1 B4GALT1 B3GALNT2 SLC11A2 DRAM1 ARL3 PLAGL2 MTHFSD EEF1A1 MEF2D NSD2 KIAA1143 EIF1 PPM1F SUCO COPZ1 C5orf22 ELP2 DBNDD1 ORAI2 FCMR PGAP4 KCTD2 CD200 JADE1 SLC38A7 MED13 TMEM236 WASF2 STK38 TAF8 GTPBP10 FAM241A VPS13C KLHDC3 UBE2B ARHGEF26 EPS15 RAB11FIP4 TOP1 MDGA1 EVI5 ZNF106 GABRA4 TAGLN ATF3 SLC27A1 CHD8 PTCD1 BCL2L1 MIGA2 RBBP4 PSAP WIPF2 RCE1 IL6R FRYL PHF7 TFAP2C PDGFRB ADCY6 SUN2 HACD2 INIP CCDC32 RBMS2 PRR11 HIPK2 ERCC6L2 SOS1 TMT1A LIFR TOR1AIP2 DFFA COP1 ACTR2 SARS2 SYTL4 MTA3 PDPK1 ILK RPRD2 PDGFRA ABCC12 GRWD1 STMN3 SENP2 NBPF3 EMCN ST3GAL2 RAN PMAIP1 SMCR8 LRRC15 DSTYK MAPK1 XPNPEP3 PTGIS BCL2 ZNF550 KCNB1 FXR1 PPP1R2 SLC12A7 SH3BGRL BAK1 GRAP2 EPHB3 ID4 ZC3H12B UCP3 MBD1 NEK6 FZD4 PGK1 TAF1 NEDD4L SUSD6 SNCG RAB3IP AGO2 PURG CRIPT TXNDC16 PTGER4 POLR3H MTFR1L TRAPPC2 SPATA2 ZC3H12C CCND1 DCAKD HPSE SMC1A TENT5B RNF187 CBX1 TPM3 ZSWIM4 DDIT4 AGK APOOL ZNF284 PIEZO1 ZNF566 PABPN1 ATG9A HIC2 CTDSP2 GINS3 ZNF500 CERS2 TRIM41 CDKN1B ZNF275 TSC22D2 NANOS1 TMEM209 CYP1B1 MICOS10 ARNT GPAT4 STOML3 RPS6KL1 ATAD3C PPM1D JMJD4 WIZ VCPIP1 MCFD2 ZNF317 LONRF1 SLU7 RAB21 ALDH6A1 CALHM5 RNF24 PDE4C IP6K1 GMEB2 MRPS16 RBBP9 PLA2G12A ZCCHC24 GLUL SEC22C LHX6 BRWD1 TPD52L1 B4GALT5 HRH1 BCL7B GSTCD TMBIM6 SPRING1 PEA15 ARL8A PTPRE ORMDL3 NSUN3 OR6A2 PLCXD3 PDLIM5 TDRP ARHGAP32 CCBE1 SCN11A NUFIP2 SCIMP NIBAN2 ZBTB34 ZBTB40 IKZF3 ZFP3 TPD52 DDX21 NPLOC4 ZNF582 TOMM20 TBC1D13 VCL PLEKHA6 ZBTB39 BCL7A ENPP5 KCNH2 UBFD1 CABP4 DAB2IP FBRS RUNX1 GRID1 ADIRF MAP3K9 ALDH3B1 MED28 ANO6 S100A16 PPIF C1QTNF6 GET1 PHKG2 RNF168 VWA1 ZNF451 PTPA IFT38 STRIP2 ENG NIPA1 AGO1 SLC7A5 HECTD1 TCEA3 NWD1 POU2F3 SYT2 LDLRAD4 PFKFB3 CSTF1 DAO H2AX ADAM17 PHACTR2 DCUN1D5 COL1A2 DDA1 FNTB TMEM120B MYL12A HMOX1 TMEM67 SH3PXD2A CDH4 METTL6 GDI1 ZNF587 CEACAM6 PLCB1 GNA12 SYNCRIP MUC1 ZFYVE9 DENND5B MIS18A ATP10D DPYSL5 KLHL21 UTP25 PHETA2 PRR13 FAM120C CST9 MARVELD2 PISD CRY2 CEP162 DCAF7 KLHL36 PDK3 PNMA8B HTR1B CNN2 TFDP2 AMOTL1 FXR2 CASP10 MAPKAPK2 SLC35E2B RANGAP1 SRGAP2 NRIP3 OR7D2 TUBB MTCH1 FEM1B RD3 LAMP2 IGFBP5 GID8 TCL1A CNDP2 C8orf33 TMEM181 ARF6 FBXL18 ACSBG1 KIFC1 ANKRD13B RNF182 LHFPL2 G3BP1 DCAF10 EEA1 PPTC7 FMC1-LUC7L2 PPIAL4G SMAD2 IL31RA BCL2L11 GDE1 AIFM2 STK40 CBX6 COL14A1 BRD3 IRAK3 NOP14 OLR1 YTHDC2 FADS6 PDP2 CAMK2A INMT CRCP TNIP2 MDM4 SCD MNT HOOK3 KLRD1 CAMK2N1 ZNF621 TSPYL1 NAV1 CELSR2 SF3B1 SPATA6 SMARCC1 DYNLT1 EIF5 PRKAR1A ULK2 AKT2 SAR1B WNT9B LASP1 RABIF SPINDOC PTGDR2 TLE3 PXMP4 PKIA LSM12 ACVRL1 MSN ERBB2 SLC10A7 RNF44 CASP9 SMYD4 IBA57 CEP43 SPOPL ANKRD40 SERBP1 ZNF589 RAP2C GNL3L PNPT1 MLF2 MRPL34 KCNK10 PEX5L ACACA PSPC1 BCCIP MYORG APOL1 IPO7 ACOX1 LDHA KDM5A KANK2 CRTAP PLEKHS1 HLA-A PRXL2B FBXW8 FRAT2 THAP6 COPS7A ELK1 ZNF585B NIPAL1 PTPRF HHLA1 AR BCL2L14 FBN2 METTL14 MIDN RBM23 BARX2 VSIR POLDIP3 LSM14A SEZ6 ERC1 PLXNA4 ELOVL5 PDXK RBPJL MTMR10 TLR5 ZNF704 RPS24 DAZAP2 NFX1 SREBF2 SERPINH1 GJB1 ATP6V0A2 CNBP RBMX PPP1CC FOXRED2 POU2F2 FOXO3 MYOZ3 SGO1 MIEF2 TSPAN14 POTED TNPO3 ABHD17C ZNF432 CPM ABCB9 BACC1 RUNX1T1 ETS1 PHF13 ZG16 CIT STIL KMT2B RFWD3 CMKLR1 GPRIN1 RPL3 RBPJ ZNF805 ABCE1 CERS6 CNNM3 MBD4 FADS1 U2AF2 ERO1A IER3 ANKRD52 PACS2 LIPG SAPCD2 ZNF689 UBN2 GRHL2 RICTOR MRPS21 GPR137C ABI2 DENND6A ATXN1 SLC35F5 USP49 PRDX6 L2HGDH ZNF736 ZNF490 REEP3 SLC6A4 HIVEP3 ERCC1 ZBTB16 PDRG1 HDGF SLC7A2 JADE2 PLEKHB2 TRAF3IP2 GDF11 EPG5 FGFR1OP2 PDE1B ABITRAM MTF2 TRPM7 ZNF518B CCDC47 RSL1D1 RER1 KMT5A ZSCAN25 ZBTB46 RBM22 CALM3 EMP1 ARHGAP35 ZNF609 UQCC1 PAFAH1B2 ITIH5 CSNK2A1 ZNF749 HCN4 RBM43 HRK SLC16A9 KANSL3 CFAP418 EIF5AL1 MAGI1 LZIC MAP3K20 HBP1 SGTB SRF TFF1 DMRT2 MKNK2 EHD4 ARFGEF3 ITGB3 ABCF3 ZNF829 ERBIN PKM CCDC174 KIAA0408 MACC1 NDRG1 SZRD1 MRO ACTB ZCCHC2 TMCC1 RBM3 FNDC3A CDX1 XKR4 TMEM119 TRDN VAV3 ATP5PD POTEM LIMS1 ASPH MIDEAS ARRDC1 SLC24A4 ACTN4 KBTBD12 CPEB4 AGFG1 LDLR LBR NPTXR PPP1R12A RAD18 SLC25A25 APOBEC3F PRMT2IP HSPA14 IGDCC3 SSR1 ZNF107 CASP8 FBXO36 XIAP TMED10 TWIST1 PSMD11 NKD1 ZMAT5 CSNK1G2 PRRC2B FOSL1 PGPEP1 POLR2J3 POU2F1 EDEM1 MCRIP2 ING1 LDHB RASGRP3 TMCC2 SLC19A3 SLIT3 RNF11 MCRIP1 STAT5B DNAJB12 URM1 CAV1 NMNAT2 APOBEC4 STRN4 ADISSP MRE11 UBE2V1 GNG12 PCP4L1 SLC25A22 THBS1 PCMTD1 STEAP3 SENP1 TMEM33 SYNGR1 EN1 STC1 MAP1LC3B ZNF618 PADI1 DCBLD2 FNBP1 NF2 ATXN7L3B SH2D5 METTL16 HACD4 MFGE8 WFIKKN2 MOB1B DLGAP4 ZNF682 EHD2 H2BC21 CLSPN DCP2 NDUFA5 POLD3 MCM5 MCUR1 KIF3B ABHD2 CEP57L1 TRPM3 TERF2 HAND2 GREB1 SUV39H1 PLEKHM1 MPP2 LAMA2 TUBGCP2 THSD4 AKIP1 DDX3X LRRC20 PEBP1 PEDS1-UBE2V1 CDC50A AMD1 STMN1 ZNF264 GPAM LIAS UNC119B PAX3 ICAM1 ADAR ELAVL3 SP3 LMX1B SRSF10 RTL8C TNKS LMNB1 USH1G NFASC ANGPTL7 MED22 NMD3 CLSTN1 KIF3A DNPEP TXNDC5 KCNN3 CD34 OXSR1 RAP2B KCTD20 CRTC1 SPTLC2 AP1G1 OTULIN TANGO2 STAG2 AMZ1 EEIG2 PIP4K2C RPL7L1 CFL1 SRM SLC35D2 ZSCAN29 ELFN2 UBE3A RAB14 TMEM127 A4GALT AP3M1 CYP20A1 TBXA2R PURA TSKU TPGS2 ZSCAN22 C10orf88 MED14 SETD7 SLC2A8 PEDS1 KREMEN1 PCGF3 PAN2 ENSA MPRIP CALR CS ITPRIPL2 KRT5 CDADC1 BAZ2A CDK15 NCR3LG1 TNFRSF10B PKNOX2 SLC46A3 TMED3 ATG7 C19orf47 DNMT3A LRRC45 PJA2 ALDOC TIMM50 KMT2D KIF21A GANAB AMOTL2 GRIK3 SLC7A1 SHROOM3 MTA1 NICN1 POFUT2 REEP2 BRPF1 KLF8 RBFOX2 ATP6V0E1 IMP4 YES1 ERP27 CREB1 SERTAD2 TRAF4 TXNIP SDE2 NSG1 CLU ENTPD1 TMEM216 BCLAF1 CHAC1 CIRBP PHLDA3 HMGB1 STX16 GALNT10 RPP14 RPS6KA5 YWHAZ ISG20L2 CCNF TMEM129 TMEM178B MIMS2 NAA50 PAQR5 HMGCR STK4 PRRT2 MRPL14 CCL22 MFN2 TOMM34 MUC17 SLC1A2 LLGL1 IGF1 ZMAT4 MEX3A BRMS1L ARL11 MAPK14 MOB3A APTX CDC7 UGDH GLYR1 TP53BP1 AP3B2 CTPS1 ZFP30 HOPX NOS1AP GLTP SUMF2 MTHFR NUS1 ARRB2 PDF PLEKHM3 CACNA2D2 PEX26 TIPE1 STRN3 TTC28 ZNF233 DPYSL2 TET2 PHF8 GGA3 ACVR1B SNTB1 CALCOCO2 AKIRIN1 ATP6AP1 SORCS2 UBE2G1 SCAMP2 HIF1AN NUP160 CCDC69 CPSF7 GLP2R PRELP VHL ZNF154 STUM PIAS2 CRAMP1 SEPTIN9 RALGPS2 ABL2 TESPA1 CD274 MYPN ASB6 NXPE3 MAPK13 PHLPP2 E2F4 YIPF6 RNF150 RAD51D TEF CACNA1C NR6A1 LUC7L2 E2F7 PFN1 PIN1 PIGR TMEM184B TAOK1 ISCA1 GBA2 PHB2 UBE2N PSMF1 E2F3 CMTM4 SELENON PGAM4 SNRPD3 R3HDM4 CPT1A SNX1 AP2M1 SLC6A6 GINM1 FN3K SEMA3E RGS6 CTTNBP2NL RAF1 YAP1 SAMD5 DDX6 PPIB GNPNAT1 CD3E NUDT9 PTGS1 CNNM2 C22orf39 RAB11FIP1 PLEKHA8 ARHGAP26 AK2 ZNF430 ZDHHC3 STARD13 OTUD7B FOXO1 ARHGDIA CALU SOX12 COPS7B HMGXB3 NMT2 PHF5A NFAT5 HMGA1 RSRC1 PPP1R3D TAB2 TP53INP1 FOXK1 SNX30 SHANK3 KHNYN CNNM4 MAP4 RHOF UBE4A RPL41 NFAM1 CBX2 NACC2 NEBL FKBP4 TRUB2 YY1 TIMP3 FIBCD1 CHEK1 UST BTN3A1 ILRUN ZCCHC3 RNMT TMA16 CTDSP1 SYT7 CARD8 PDE11A RALY IL17REL PPIA ITK ZNF507 KANSL1 NEGR1 ATP9A ZNF813 KIF1C RBMXL1 EEF2K NEURL1B POPDC1 NETO2 WDR53 EMP2 NFE2L1 GUCD1 G6PC1 HUS1 ZFP36L1 DEF8 SUPT16H RBM48 F9 POU6F1 SLC25A44 RTBDN RAET1E MITF TXLNA SLC22A7 INAFM1 MGAT5B CARHSP1 HLA-DOA
Column: 41467_2022_34422_MOESM13_ESM.xlsx-TS10B-Unnamed_2
Caption: in both urine and serum, and whose correlation can be found in Supplementary Data **10A**  Supplementary Dataset 10

Genes (36): SCAMP2 SLIT3 PRR11 POLD3 PLAGL2 CRTAP ABCB9 UBL5 ATP10D IRAK3 DCBLD2 DDIT4 CASP10 ERCC6L2 OLR1 DYNLL2 CDADC1 EIF5 ZNF490 IER3 ATXN1 NPLOC4 KREMEN1 ABI2 ITGB3 SLC25A22 NOP14 SCIMP ORAI2 NSUN3 TAF8 GPR55 NEDD4L GRID1 RAP2B MICOS10
Column: 41467_2022_34422_MOESM13_ESM.xlsx-TS10C-Unnamed_9
Caption: in both urine and serum, and whose correlation can be found in Supplementary Data **10A**  Supplementary Dataset 10

Paper: PMC9678903
